Paper: PMC12837815
Gene lists read by software from the paper's tables and supplementary files (Rummagene). Names were converted to human gene symbols, whatever the organism studied; row order is not kept.

Column: bioengineering-13-00045.nxml-Table_2-Antibody
Genes (10): AIF1, CD40, CD68, CD80, CD83, CD86, CXCR1, P2RY12, POU5F1, SPI1
